Paper: PMC7577899
Source: Rummagene, which extracts columns of genes from supplementary tables. Genes are given as human symbols even where the study used another organism, and not in the table's order.

Column: 41380_2020_653_MOESM1_ESM.docx-1-GeneSymbol
Caption: the Stanley Medical Research Institute [47]. Details on demographics are shown in Supplementary Table **1**  Supplemental methods figures and tables
Genes (61): ADAM22, AGAP1, ALG1L2, AP3S1, ATP6V0B, ATRNL1, ATXN1, ATXN10, B3GLCT, BORCS8-MEF2B, CLNS1A, CMTM7, CNIH3, DOCK11, DPH7, DUS2, EIF4A2, ENOX2, FHIP2A, HIF3A, HOMER1, IFFO1, IFNGR2, INTS2, INTS4, KCNK2, KLHL24, MAGEA3, MAN1A2, MDGA1, NALCN, NPHP4, PHC3, PHGDH, PICK1, PLXND1, POM121, PPIH, PPT1, PPWD1, PRDM5, PRKCZ, PTBP3, PTCH1, PTK2, PTPRA, QPRT, RANBP17, RPLP1, SATB1, SERINC2, SLC37A3, SLC8A1, SNTG2, TADA2A, TAOK3, TATDN3, TMX1, TRIM24, ZDHHC17, ZNF223

Column: 41380_2020_653_MOESM1_ESM.docx-2-GeneSymbol
Caption: the Stanley Medical Research Institute [47]. Details on demographics are shown in Supplementary Table **1**  Supplemental methods figures and tables
Genes (30): ACTR8, AOPEP, BLNK, CARM1, CCT3, CUL4A, DPH7, EXOSC1, FAM13B, FARP1, GPN1, HNRNPL, HNRNPU, IARS1, JUP, KCNH1, KLF17, LSM14A, MIB1, PLEKHG4B, PTCH1, QPRT, RASA1, RPTOR, RUNX2, TMEM39A, TRIQK, UCK2, UHRF1, ZMYM4
